Paper: PMC12700216
Gene lists read by software from the paper's tables and supplementary files (Rummagene). Names were converted to human gene symbols, whatever the organism studied; row order is not kept.

Column: sciadv.aea8943_sm.pdf-0-Name
Genes (7): ACTB, SFRP1, ITGA4, SPART, SDC2, SEPTIN9, TFPI2
